Paper: PMC3558947
Source: Rummagene, which extracts columns of genes from supplementary tables. Genes are given as human symbols even where the study used another organism, and not in the table's order.

Column: NIHMS359665-supplement-7.xlsx-Supp_Table_5-Gene; nihms359665.nxml--Gene; NIHMS359665-supplement-6.xlsx-Sheet1-Target_gene_name
Caption: efficient NHEJ-mediated mutagenesis at their intended target sites, an overall success rate of ~88% (**Table 1**)  TALEN-induced mutation frequencies for 96 endogenous human genes involved in cancer and epigenetic regulationABL1AKT2ALKAPCATMAXIN2BAXBCL6BMPR1ABRCA1BRCA2CBX3CBX8CCND1CDC73CDH1CDK4CHD4CHD7CTNNB1CYLDDDB2ERCC2ERCC5EWSR1EXT1EXT2EZH2FANCAFANCCFANCEFANCFFANCGFESFGFR1FHFLCNFLT3FLT4FOXO1FOXO3GLI1HDAC1HDAC2HDAC6HMGA2HOXA13HOXA9HOXC13HOXD11HOXD13JAK2KITKRASMAP2K4MDM2METMLH1MSH2MUTYHMYCL1MYCMYCNNBNNCOR1NCOR2NTRK1PDGFRAPDGFRBPHF8PMS2PTCH1PTENRARARBBP5RECQL4RESTRETRNF2RUNX1SDHBSDHCSDHDSETDB1SIRT6SMAD2SS18SUZ12TFE3TGFBR2TLX3TP53TSC2VHLXPAXPC
Genes (96): ABL1, AKT2, ALK, APC, ATM, AXIN2, BAX, BCL6, BMPR1A, BRCA1, BRCA2, CBX3, CBX8, CCND1, CDC73, CDH1, CDK4, CHD4, CHD7, CTNNB1, CYLD, DDB2, ERCC2, ERCC5, EWSR1, EXT1, EXT2, EZH2, FANCA, FANCC, FANCE, FANCF, FANCG, FES, FGFR1, FH, FLCN, FLT3, FLT4, FOXO1, FOXO3, GLI1, HDAC1, HDAC2, HDAC6, HMGA2, HOXA13, HOXA9, HOXC13, HOXD11, HOXD13, JAK2, KIT, KRAS, MAP2K4, MDM2, MET, MLH1, MSH2, MUTYH, MYC, MYCL, MYCN, NBN, NCOR1, NCOR2, NTRK1, PDGFRA, PDGFRB, PHF8, PMS2, PTCH1, PTEN, RARA, RBBP5, RECQL4, REST, RET, RNF2, RUNX1, SDHB, SDHC, SDHD, SETDB1, SIRT6, SMAD2, SS18, SUZ12, TFE3, TGFBR2, TLX3, TP53, TSC2, VHL, XPA, XPC
